Paper: PMC9161624
Gene lists read by software from the paper's tables and supplementary files (Rummagene). Names were converted to human gene symbols, whatever the organism studied; row order is not kept.

Column: 1678-2674-acb-37-3-e370307.nxml--Vertebral_levels
Caption: normal pattern of numerical normality of radicular fascicles of the posterior and anterior roots (**Table 1**)  Numerical distribution of rootlets per rat by lateralityC1VC2C3C4C5C6C7C8T1
Genes (6): C2 C3 C4A C5 C6 C7
